Source: Rummagene, which extracts columns of genes from supplementary tables. Genes are given as human symbols even where the study used another organism, and not in the table's order.

Genes (8): CD34, ENPP3, SDC1, CD14, CD4, CD33, FUT4, CD19
Column: 41467_2026_76100_MOESM1_ESM.pdf-1-Epitope

Genes (23): CD24, KIT, CD27, B3GAT1, CD40, NT5E, NCAM1, IL7R, SDC1, KLRD1, LOC102723407, CD69, CXCR3, IFNGR1, CD19, KLRB1, CCR6, ENTPD1, FCGR3B, CD86, CD7, CD38, PTPRC
Column: 41467_2026_76100_MOESM1_ESM.pdf-5-Epitope

Genes (12): IL17F, AREG, TNFSF13B, IL17A, RORC, IL13, IL10, IL4, IL2, IL9, IL22, IL6
Column: 41467_2026_76100_MOESM1_ESM.pdf-7-Epitope

Genes (38): AKR1C3, ARHGAP24, AFAP1L2, ADRA2A, BCAS1, ARX, C1QC, AVIL, AKAP19, APOE, ANK2, AKR7A3, BEST2, ALDH1B1, B3GNT6, C1QBP, C1QB, CA2, AREG, BEST4, BRCA2, C1QA, BANK1, AQP8, AZGP1, CA1, ASCL2, AQP1, BATF, ANXA13, ANO7, CA4, BMX, ABCC8, ADH1C, ANXA1, ATOH1, AGTR1
Column: 41467_2026_76100_MOESM1_ESM.pdf-8-Gene; 41467_2026_76100_MOESM1_ESM.pdf-8-Ensembl_ID

Genes (39): CALB2, CEACAM7, CD2, CD14, CCL5, CFTR, CD79A, CEACAM5, CD7, CCL20, CD163, CD40LG, CD8A, CES1, CES2, CEP126, CD5, CD79B, CDK6, CD3E, CEACAM1, CD8B, CD24, CD3G, CD177, CHGB, CDKN2B, CDK15, CD6, CD83, CEACAM6, CD3D, CCR7, CDCA7, CHP2, CCL4, CHGA, CDHR5, CHI3L2
Column: 41467_2026_76100_MOESM1_ESM.pdf-9-CADPS; 41467_2026_76100_MOESM1_ESM.pdf-9-ENSG00000163618

Genes (39): CLU, CMA1, EBPL, CLEC9A, CTSE, COL17A1, DMBT1, DEPP1, ETS1, DERL3, EPHB3, CTLA4, ETV1, COL19A1, CXCL3, CXCR5, CREB3L1, CMBL, DNASE1L3, FCN1, CST7, CYBB, CPA3, FABP2, CTSB, CXCR4, FCRLA, FCER2, DNAJC12, CTSG, FCRL1, EGFR, CPE, DUOX2, FEV, CRYBA2, DPYSL3, FERMT1, CLCA4
Column: 41467_2026_76100_MOESM1_ESM.pdf-10-CLCA1; 41467_2026_76100_MOESM1_ESM.pdf-10-ENSG00000016490

Genes (39): FOXP3, HRCT1, IL33R, HDC, ICOS, IL32, FOXA3, GZMA, HMGB2, GATA2, GIMAP7, GALNT8, GUCA2A, GPRIN3, GALNT5, HTR3E, FRZB, IL4I1, HES6, IL17RB, HEPACAM2, GNLY, ID2, HPGDS, IL22, IFITM1, HHLA2, IER5, GPR183, GZMK, GNA11, IL1B, GPRC5C, FZD7, IGFBP7, FYB1, GUCA2B, GCG, IL1RAPL1
Column: 41467_2026_76100_MOESM1_ESM.pdf-11-FKBP11; 41467_2026_76100_MOESM1_ESM.pdf-11-ENSG00000134285

Genes (39): MLPH, IRF8, MS4A1, MS4A2, MKI67, KLRC2, MSLN, KRTCAP3, MAF, KLRB1, ITK, MCEMP1, KRT86, IRAG2, ITLN1, KIF5C, LGALS2, KLK1, LGR5, MS4A7, ISL1, KRT1, MB, MAOB, L1TD1, LEFTY1, INSL5, INSM1, MS4A8, LYVE1, LTB, KIT, LEPROTL1, MS4A12, MEIS2, LCN2, LEF1, LILRA4, KLRD1
Column: 41467_2026_76100_MOESM1_ESM.pdf-12-IMPDH2; 41467_2026_76100_MOESM1_ESM.pdf-12-ENSG00000178035

Genes (39): PLXND1, REP15, MYH14, PLCE1, PTGER4, PAX5, RAB3B, ODF2L, RBP4, RARRES2, NKX2-2, PLPP2, RFX6, NEUROD1, NXPE4, NOSIP, RAB26, NOVA1, RHOV, PSTPIP2, RGMB, REG4, PROX1, PI3, RAP1GAP, PDZK1IP1, PBK, OLFM4, PPP1R1B, RGS13, PRDX4, PCLAF, PTTG1, PAX4, OTOP2, PDE4C, RETNLB, NKG7, PRPH
Column: 41467_2026_76100_MOESM1_ESM.pdf-13-MUC12; 41467_2026_76100_MOESM1_ESM.pdf-13-ENSG00000205277

Genes (39): SCNN1A, SMOC2, SOX9, SELL, SFXN1, S100P, SERPINA1, RORA, SPDEF, SELENOK, ROBO1, SH2D7, SLC26A3, SCG5, SELENBP1, SLC18A2, SLC29A4, ERLN, RORC, SCGN, S100A12, SOCS3, SCG2, SCG3, SLC12A2, ROBO2, SEC11C, SH2D6, SLC6A8, RRM2, RPS4Y1, SLC26A2, RUNX1T1, SMIM14, SELENOM, SIT1, RNF43, SLPI, SDCBP2
Column: 41467_2026_76100_MOESM1_ESM.pdf-14-RNASE1; 41467_2026_76100_MOESM1_ESM.pdf-14-ENSG00000129538

Genes (31): TRAT1, TIGIT, TYMS, UCN3, VCAN, TMEM61, UGT2A3, TIMP3, TUBB, STMN1, VWA5B2, TNFSF13B, TBC1D4, TKT, TNFAIP3, THBS1, TTR, STXBP6, TCL1A, TK1, TFF1, TNFRSF25, TRPM5, TNFRSF17, SVOPL, UGT2B17, SULT1B1, UBE2C, TMIGD1, XCL2, WFDC2
Column: 41467_2026_76100_MOESM1_ESM.pdf-15-SPOCK2; 41467_2026_76100_MOESM1_ESM.pdf-15-ENSG00000107742

Genes (39): HAVCR1, HEY1, JAG1, TNFRSF13B, DLL1, CD69, NCAM1, GZMB, RBPJ, SDC1, NOTCH4, CD274, GATA3, NOTCH1, CCR4, SOX4, CD86, DLL4, IRF4, PDCD1, CD27, PRDM1, JAG2, NOTCH3, CD38, NOTCH2, CD19, CCR6, FCGR3A, CD80, CD40, CD200, DLL3, KLF2, ITM2C, CD68, IFNGR1, HES1, DLX1
Column: 41467_2026_76100_MOESM1_ESM.pdf-16-Gene; 41467_2026_76100_MOESM1_ESM.pdf-16-Ensembl_ID

Genes (36): VCAM1, AHR, CD34, EOMES, TOB1, TNFSF13, CXCR3, EPCAM, TCF7, HLA-DRA, FAS, IL23R, FCGR1A, IKZF2, FCER1A, TGFB1, IFNG, FASLG, NCR1, IL6, TNF, MRC1, IL21, HLA-DRB1, CCR2, CD28, ITGAM, TNFRSF13C, ITGB4, TRAF3, ADAM10, IL10, CD4, PTGDR2, IL1R1, TBX21
Column: 41467_2026_76100_MOESM1_ESM.pdf-17-LAG3; 41467_2026_76100_MOESM1_ESM.pdf-17-ENSG00000089692

Genes (19): GZMM, CCL3, GZMH, TLR7, EGR1, CX3CR1, EBI3, IL2RB, TLR4, XCL1, CD44, AICDA, ITGAX, IL5, AIRE, IL10RA, VEGFA, STAT3, TLR9
Column: 41467_2026_76100_MOESM1_ESM.pdf-18-PRF1; 41467_2026_76100_MOESM1_ESM.pdf-18-ENSG00000180644

Genes (7): IL7R, FCGR3B, IFNGR1, KIT, CD38, PTGDR2, PTPRC
Column: 41467_2026_76100_MOESM1_ESM.pdf-19-Epitope

Genes (12): CLEC2B, ITGB2, B2M, GZMB, SELPLG, CD99, ICAM2, FAM3C, GZMA, CLEC2D, SPON2, GNAI2
Column: 41467_2026_76100_MOESM4_ESM.xlsx-fig_2g-Ligand

Genes (15): F2R, ITGA4, SELL, IGF2R, KIR2DL3, KIR2DL1, KLRF1, S1PR5, PILRB, ITGB1, ITGB2, ITGAM, CD226, KLRB1, CD81
Column: 41467_2026_76100_MOESM4_ESM.xlsx-fig_2g-Receptor

Genes (10): CCL3L1, TIGIT, CCL5, TNFSF12, HLA-A, HLA-C, HLA-B, CCL3, CCL4, B2M
Column: 41467_2026_76100_MOESM4_ESM.xlsx-fig_2m-Ligand

Genes (5): NECTIN2, CD163, LILRB1, CCR1, LILRB2
Column: 41467_2026_76100_MOESM4_ESM.xlsx-fig_2m-Receptor

Genes (604): BRI3, RPS15A, RPS15, RNF138, PXN, RPL24, HNRNPL, POMP, RNF213, RTRAF, AHNAK, PABPN1, FKBP5, ATP6V0C, ILF2, LRRFIP1, RPL12, G3BP1, ABCC1, GDI2, CDKN2D, DDIT3, TRIR, UBALD2, SUMO1, EEF2, MESD, CD69, RPS29, RCBTB2, CIRBP, INPP4B, ZFP36, UBE2L6, TNFAIP3, GNAS, ZFP36L2, RPL23, FLI1, RPS4X, RPL10A, IRF2BP2, ANAPC16, RPS5, DNAJB1, GPR183, COXFA4, DDX3X, BEX4, COX5A, BACC1, RPL30, PDE4D, SUMO2, RBM39, TOMM20, SF1, ACTN4, CITED2, RPL3, VPS13C, COX5B, MT-ND5, B2M, RBM3, UGP2, RPL15, PAIP2, GIMAP5, CCNL1, USP12, MAT2B, JAK3, SLAMF1, MT-CO1, WDR74, RUNX2, TLE1, UQCRFS1, EVL, SLC4A7, YIPF4, SLC38A1, ISG20, ATG2A, ANXA2R, MYADM, PDIA4, FKBP11, HSPA8, CCNI, TASOR, SAT1, BHLHE40, CDC42, LTB, TRAF3IP3, RPL26, LUC7L3, ANXA6, CHCHD2, CD74, OCIAD2, RPLP1, SEC61B, H3-3A, IL2RA, PDE7A, H1-10, KLF6, PPP2CA, SLAMF6, RPS13, PRRC2B, SOX4, UQCRH, EEF1D, BTF3, ZC3HAV1, S100A10, UBE2B, RPS11, TAGAP, ARHGEF1, RPL10, SP100, PNRC1, UFC1, PIM2, RPL34, TUBA4A, ETS1, RPL28, SLC25A6, RPL7, COX6A1, FXYD5, MMP25, RPL36, TAP1, AKAP13, SLC25A36, YWHAZ, TLE5, RPS6, GIMAP1, RPS24, RPL19, YBX1, H1-3, AKNA, LEPROTL1, ERN1, ICAM2, SSR3, NUDT16, LEF1, NDUFA3, APBB1IP, RPS4Y1, GOLGA8B, CDK5RAP3, SCAND1, RPLP2, CD3E, GADD45A, PCIF1, RACK1, CREBZF, AFF1, RPL27, TNFAIP8, RHOG, MAGOH, TPR, FYN, PPP1R14B, ELF1, NCKAP1L, HERC5, GRAP2, CHD1, HNRNPDL, RPL35, SET, IRF3, KMT2E, RPS26, BCAS2, CTSW, GLG1, ACTB, NDUFB1, HSP90B1, RGS1, RPL18A, ANTXR2, ZAP70, HMGB2, BZW1, LAPTM4A, BCL3, PCBP1, BTG1, PLP2, COG3, EAPP, WHAMM, CD40LG, SETD5, RPSA, S100A4, BCL7B, DNAJB6, RNMT, RPLP0, EIF1, COX4I1, SCML4, SERINC1, SH3BGRL3, DDX17, CRYBG1, CALM1, EPC1, NPM1, STRAP, CCND3, ARHGAP25, GOLGA7, WAS, RASA1, PARP8, SLC2A3, HCLS1, FXYD7, PHLDA1, MT-ATP6, NABP1, ACTR3, S100A11, SRGN, SESN1, NACA, SF3B6, RPS20, ST3GAL1, BBLN, PRDM1, HLA-A, MYH9, RAB5IF, SUN2, PIK3R1, TRIM27, RPL8, TSPYL2, CWC15, GIMAP2, BRD2, MYL12A, OSTC, CTSD, GLUL, USP53, PLCG2, VAMP2, RPL13A, CXCR4, MYL6, SAMHD1, SYNRG, DAD1, RASAL3, GLIPR1, DDX3Y, UBE2D3, EIF4A3, DAZAP2, GIMAP6, TAF15, IL16, RPS3A, ITM2B, CDC42SE1, UBA52, MT-CYB, CCNL2, RBL2, IRF2, PBXIP1, SRRM1, PRRC2C, LNPEP, ATP5MC2, TMA7, IRF1, DUSP1, TRAPPC1, NR1H2, GIMAP7, FTH1, CD53, ARF1, HLA-E, NDUFB11, CFH, TNFSF8, S1PR4, PPP1R15B, RPS2, RPL11, TRAT1, MT-ND1, COX6C, DDX21, NME2, RCSD1, ADD1, SLC25A3, PRKAR2B, LPXN, MT-ATP8, PIK3IP1, ARL6IP5, CAP1, RHOB, SERF2, PPDPF, STK10, GIMAP4, MCL1, CFLAR, C9orf78, ISCA1, IL10RA, MRPL3, FCMR, TMSB10, PTGDR2, RPS8, TSNAX, PTPRC, MT-ND6, RPS7, NIBAN1, RPL32, PREB, PSMB9, RPS27A, RGS14, CELF2, THEM4, WTAP, RGS18, RPS12, BTN3A2, EEF1A1, ADGRE5, HMGN2, SAP18, MEX3C, ALAS1, MAPK1IP1L, RHBDD2, IFI16, ERCC5, EEF1B2, BATF, IL17RB, PTMA, SMAP2, RSBN1L, JUNB, ANKRD44, ZBTB16, RAB5B, HINT1, SBDS, S100A6, RSL24D1, CD52, SMARCC2, RWDD1, DOCK8, RPL13, HMGA1, ARHGAP30, KLRB1, TBXAS1, RPL36A, LPAR6, CLEC2B, SYNE2, ANXA2, MT2A, CD96, JAK1, RPL29, CYBC1, RPS23, TSPAN14, TRADD, IL18R1, OAZ1, TPM3, TOB1, RPL14, MLEC, TNFSF10, RBM8A, PTP4A2, TNRC6B, BUD31, PRRC2A, NR1D2, RPS28, HLA-B, DUSP8, SOCS1, ATM, CHDH, AREG, SLC25A5, RSRP1, EIF5A, SPCS2, RPL31, HNRNPA1, ALYREF, PYCR2, HNRNPA2B1, ZNF639, KIF5B, ATP6V1G1, TAGLN2, TESPA1, PTPN6, RPS25, FYB1, DCAF7, RPL7A, SUB1, ELOB, RPS21, TLN1, IL7R, JUND, KLF2, RNASEK, ADAM10, NCK2, RPS3, MACF1, HOOK2, DGKA, ATP5MG, MDFIC, OSER1, CYTIP, N4BP2L2, TMBIM4, RPS16, SNRPB2, RELB, RPL9, H1-2, PRKACB, MBP, MAP1LC3B, M6PR, CASP8, ZNF638, SRP14, DDIT4, IKZF3, CHST12, RPS14, PFN1, PTGER2, CANX, RPL6, CCNH, DUSP2, DGKZ, SND1, ARHGEF3, RPS9, MIF, IKZF1, EMP3, HNRNPA0, COMMD6, SEMA4D, IER2, GPX4, ZBTB25, ERAP2, CD84, SELPLG, MAP3K5, PPP2R5C, CCDC59, RBMS1, STING1, PSMD7, SF3B5, RPL18, RPL35A, RGS19, SNRPB, DDX39B, TNFRSF19, CD200R1, EFHD2, RPL39, NKTR, ANXA1, TXNIP, GADD45G, LCP2, FAU, HPGD, OGT, TMEM238, NDUFS5, PIP4K2A, EGR1, PNMT, MT-ND4L, CISH, RPL5, HSP90AA1, CAMLG, CKLF, NDUFB9, BIRC3, RBM38, SPN, HEBP2, RPL41, SELENOK, H3-3B, PTPRCAP, HNRNPF, EIF1B, MED30, PFDN5, BTG3, NHERF1, PIM1, RESF1, SNTB2, C1orf162, EML4, IL18RAP, MORF4L1, SFPQ, GUK1, HSPA1B, HMOX2, FAM107B, SYTL3, UCP2, SLA, FOSB, UBC, RPL22, GATA3, MT-ND4, ZC3H15, MAF, SLFN5, NINJ1, ARHGEF6, RIPOR2, RAB22A, GAPDH, RPS18, NFKBIZ, LCP1, ITK, TSC22D3, H1-4, STAT1, HLA-F, SEC61G, PNP, VSIR, TIMP1, RPL23A, EIF4B, TXK, TAMALIN, UBB, PIM3, MRPL54, FTL, FGD3, TRIM22, ARL6IP4, RPL17, CDK2AP2, MT-CO3
Column: 41467_2026_76100_MOESM4_ESM.xlsx-fig_3h-Unnamed_0

Genes (609): HCST, AKAP13, SBDS, RSRP1, IPCEF1, TMIGD2, PLCG2, MT-ND5, RHBDF2, LIME1, BRD4, BTF3, ABCA1, RPS29, AP3D1, GUK1, EIF2S2, PHB1, RPS20, IL7R, MAF, SELL, WAS, IMPDH2, HNRNPK, TP53I13, DNAJB1, MT-CO3, ACTN4, OXR1, TIMP1, ARPC5L, NCK2, PFN1, SMARCC2, CCNH, RORA, H2AC19, MDFIC, SPINK2, ARID1A, STN1, RNMT, CDKN1B, TSPAN32, INPP4A, CMC1, SCAND1, MACF1, CARD19, MT-ND4, TLE1, MAML2, SAMD4A, EML4, EGR1, SRP14, BBLN, MPG, REPIN1, PEBP1, CTBP1, SLC2A3, KLF6, FDFT1, ECH1, HIPK2, RPLP0, TMSB4X, PRR7, CRYBG1, STRAP, IL2RG, FKBP11, KLRB1, BCL2, APEX1, MMP25, GSN, ARL4C, NUDT16, VAMP2, ARF1, IRF2BP2, CST3, SESN1, RAPGEF6, GSTP1, RPL36, PCNX4, STAC, ZBTB16, DDX3X, EEF2, RORC, SEPTIN6, JAML, SPART, CERK, MAP2K1, RGS1, SRSF10, HIGD2A, RPL39, CLK1, CCR6, NEDD8, MT-ND6, RCSD1, FOXJ3, OAZ1, PARP8, TASOR, UNC93B1, TPT1, AKNA, DDX39B, FAM241A, BTG2, RPL13A, UBA52, RUNX2, CD3E, MT-CO1, SRRM1, RPL7A, NPM1, TAP1, WNK1, ZNF638, PIM2, BCAS2, RPS12, TAGAP, RPL41, ZFP36, SRSF1, RPL37A, MT-ND3, CEP83, ATP6V0C, DAZAP2, CD63, GOLGA8B, WSB1, ODF2L, H1-10, PFKFB3, CYTIP, VWA5A, BHLHE40, MAT2B, GLUL, TAGLN2, TSC22D3, GRAMD2B, CEP68, FAU, CELF2, SCN1B, TAF1D, SPRY1, ZFP36L2, CLIC5, MXRA7, VPS13C, XPO1, RPS3, SEM1, CHURC1, RPS14, INTS6, SAP30, WDR83OS, OGA, COX6A1, PCIF1, SNRNP70, IFNGR1, REEP3, XCL1, EIF4B, PDE7A, FLNA, SLC4A10, OTUD5, CD74, SSR4, SAP18, SCML4, GAPDH, HNRNPUL1, EPC1, RPS19, CORO1A, PRKCA, SYTL3, RPS8, ICAM3, COX5B, SNX9, RELB, EVI2B, C12orf75, ATF3, ELL2, CDKN1A, SERINC3, PCNX1, ARHGEF7, RESF1, UBALD2, HSPA1B, RPS23, RPL29, CNDP2, S100A6, HSPD1, MCL1, HNRNPA0, NFKBIZ, CA5B, AFF3, CHKA, WIPF1, H1-2, PRKAR2B, AFF1, BPTF, CD7, S100A10, CFL1, JUN, MFGE8, ARPC2, GDI2, ABCC1, TMA7, NAP1L4, ATF7IP, RPL24, CHCHD2, TPR, CTSW, MYL6, SMIM3, APP, TLE5, ZFP36L1, MT-CYB, OXNAD1, FKBP5, MYADM, SUB1, TRIM22, TGIF1, RPL26, CALM1, MINDY2, ZC3H15, MMRN1, RBM38, WHAMM, RBM39, HDAC9, C16orf54, TRIM44, RNF19A, GBP5, BZW1, SERP1, IRAK3, LNPEP, RAP1GDS1, BCL3, SLC25A6, TIPARP, PABPC1, PRR5, LDLRAD3, SMAP2, HINT1, LAIR1, AKAP9, IFITM1, IGFBP7, MBNL1, HEXA, SKAP2, RPL30, LGALS1, CD164, TMEM204, KLF10, TGFB1, RBM8A, RPS6KA3, PRRC2B, RPL28, ARHGAP9, SRGN, ST13, ITM2C, TNFRSF25, GSTM2, PTP4A2, UGP2, ST3GAL1, HSP90B1, LUC7L3, CDC42, SRI, EIF1, PRRC2A, CD81, TAF10, GATA3, RPS13, SLAMF6, MYH9, ARHGAP15, IFITM2, RHOF, TSNAX, PCDH9, SLC20A1, UBE2D3, KLF9, ANKRD44, RPS16, ERCC5, CHD7, RASA1, TXNIP, USF2, IL23R, TXK, H3-3B, P2RX5, SPON2, RPS26, CRACR2A, CAST, ENO1, KIT, TEX14, TTC39C, CCND3, ZBTB25, CD99, NDUFB1, TOX, RPS15, RPL27, IL32, TMX4, WDR74, LIMD2, PLPP1, DDIT4, DUSP1, F2R, N4BP2L2, FXYD5, USP53, ITGAM, LDHB, SLC2A4RG, SLC38A2, OGT, RBMS1, RALBP1, XCL2, BST2, SLC25A5, NINJ1, NR3C1, HSPA8, ZBTB38, STAT1, ABHD15, GIMAP2, TNFSF11, FYN, GOLGB1, MAT2A, BUD31, SOX4, PCBP2, NR1H2, YPEL3, JUND, TMEM107, PNISR, DARS1, VSTM2L, ATP6V1G1, TSPO, UBB, TSEN54, SPSB3, CHPT1, HMOX2, ID2, EPS15, FCMR, PSMB9, CXCR4, PSMB1, CAT, PDCD6IP, RASSF8, POLR2L, CEBPD, G3BP1, FLT3LG, COMMD6, SOCS1, GDI1, BOD1L1, GRAMD1A, CITED2, RPS5, CD52, AREG, COX4I1, GAB1, PIK3IP1, ERAP2, LMNA, IKZF1, CKLF, PSAP, ADAM10, SSR3, AAK1, SETD5, FAM107B, HMGB2, MPV17L, TARS3, HLA-B, MALT1, MIS18BP1, DEDD2, RWDD1, IL1R1, ANAPC16, FXYD7, HNRNPA2B1, PRDM1, RSBN1L, HAPLN3, SNTB2, ALYREF, IFITM3, MAP3K5, HADHA, ICAM2, FOSB, CBLB, EZR, TOB1, RBMX, ARHGDIB, RIPK2, SEPTIN2, CRIP1, PNN, RPL18, RNASEK, WASF2, TUBB, KMT2E, FTH1, SLTM, RPL4, SLC19A2, EMP3, EEF1D, UBE2L6, NME2, EIF1B, MT-ND2, DCAF11, PRMT2, JMY, HSP90AB1, RPS27A, SND1, PPDPF, SH2D1B, RBL2, P4HB, CDKN2D, IL18, RPL19, DDX17, LPXN, RPS3A, ETS1, ELOB, FOS, DUSP6, CD37, CD55, AQP3, MT-ND4L, BACC1, OSTC, SLA, TPM3, NKTR, TNFAIP3, RASA2, PLCB1, PRPF6, CFLAR, RIOK3, HOPX, MAP1LC3B, MPHOSPH8, RPL35, CTSD, ATM, CANX, MT-ND1, ANKRD12, MT-ATP8, ATP5F1E, CD53, OSER1, EIF5A, TGFBR2, CD69, ATP5MG, CD96, RPS7, RPS28, PRKAR1A, RNF144A, PTCH2, PPP1R10, TAMALIN, RPLP2, TSPYL2, TEC, S100A4, TMEM35B, YWHAZ, TYROBP, TNFSF8, SLC16A3, MT-CO2, H1-3, TTN, TLN1, CLEC2B, RPL18A, TNFSF13B, SF3B5, CLIC1, PTPN22, SPTAN1, CIDEB, ISG20, MRPL54, MAP4, SATB1, PTMA, ITGB2, RRBP1, RPS24, AGPAT5, EIF3E, ERN1, ANXA1, H3-3A, TUBA1A, LCP2, GADD45B, LTB, RPS25, TMSB10, HLA-F, PFDN5, PLEKHF1, SH3BGRL3, SMARCA2, DUSP2, KPNB1, CNN2, ACAP1, BTG1, CD2, TAF15, DOCK5, PNP, TEX30, ZFAND5, IZUMO4, DEK, IL18R1, PIM3, PCM1, IRF1, RPS15A, ACTB, HNRNPA1
Column: 41467_2026_76100_MOESM4_ESM.xlsx-fig_6g-Unnamed_0

Genes (6): GZMB, TNFSF10, TNFSF14, TNFSF12, TNF, SPON2
Column: 41467_2026_76100_MOESM4_ESM.xlsx-fig_7g-Ligand

Genes (7): RIPK1, CCR6, TNFRSF14, IGF2R, TNFRSF25, VSIR, ITGB2
Column: 41467_2026_76100_MOESM4_ESM.xlsx-fig_7g-Receptor

Genes (6): TNFRSF17, TNFRSF13C, CD40, NOTCH2, PECAM1, TNFRSF13B
Column: 41467_2026_76100_MOESM4_ESM.xlsx-fig_7l-Receptor

Genes (6): TNFRSF13C, NOTCH2, IL6R, HLA-DPB1, TNFRSF13B, CD40
Column: 41467_2026_76100_MOESM4_ESM.xlsx-fig_8e-Receptor

Genes (5): IL5, IL13, IL4, IL9, IL10
Column: 41467_2026_76100_MOESM4_ESM.xlsx-sup_fig_4b-Unnamed_0

Genes (9): IL22, TNF, IL10, CSF2, IL4, TNFSF13B, AREG, IL17A, IL17F
Column: 41467_2026_76100_MOESM4_ESM.xlsx-sup_fig_7c-Unnamed_0

Genes (7): TNF, TNFSF13B, IL10, IL17A, IL4, IL17F, IL22
Column: 41467_2026_76100_MOESM4_ESM.xlsx-sup_fig_7d-AREG

Genes (7): IL4, IL22, TNFSF13B, CSF2, IL17A, IL17F, IL10
Column: 41467_2026_76100_MOESM4_ESM.xlsx-sup_fig_8a-Unnamed_0

Genes (8): IL17A, IL22, IL10, IL4, CSF2, TNFSF13B, AREG, IL17F
Column: 41467_2026_76100_MOESM4_ESM.xlsx-sup_fig_8b-Unnamed_0

Paper: PMC13554149
